Paper: PMC8024785
Source: Rummagene, which extracts columns of genes from supplementary tables. Genes are given as human symbols even where the study used another organism, and not in the table's order.

Column: main.nxml--Unnamed_1
Caption: a parallel increase in the level of synapse-related proteins and mitochondrial/metabolism processes (Fig. 4C,D, **Table 3**)  Proteins with increased levels in young axons vs aged axonsNameFARSBIGF2BP3IGF2BP1UGGT2GBF1SULF1TUBA1AABCD1RPL35EIF3CLPXDNQARSNEK9SLC25A6COMTRPL38RPL24GBACHL1CCAR2PSMD7EIF3BSEC61A1PRKACAPKMSORT1PRKRAPDE3ACORO7-PAM16CKAP4LARSSRRTPFASPCBP2RCN2PTBP1DNM2RAB30COPAIARSEWSR1CTBP1TIPRLNESHUWE1RPS5MARSHDLBPCSE1LSURF4
Genes (39): LRP1 GLS ARHGEF2 AP3M1 CDC5L MAP2K4 PDE4DIP AGFG1 DIP2B LARS1 NEDD4L CSTA TXNDC5 MVK GET3 HSDL2 PLXNB2 PITPNA ARHGAP35 EIF3G MPP2 CALU ATXN10 STRN4 NDUFB10 TSN LAP3 NADK2 PSMD9 RANGAP1 GNB2 ACADVL IGF2BP3 KYAT3 SEC23A RAB21 SUMO1 ALDH6A1 RHOC

Column: main.nxml--Fold_change
Genes (48): EIF3B ABCD1 IGF2BP1 PSMD7 TIPRL CTBP1 CHL1 UGGT2 HUWE1 PCBP2 EIF3CL DNM2 HDLBP IARS1 EWSR1 COMT TUBA1A GBA1 NEK9 PKM PRKRA FARSB IGF2BP3 SRRT SURF4 NES LARS1 CKAP4 PFAS SEC61A1 GBF1 SORT1 CCAR2 RPL24 CSE1L RPS5 PTBP1 RCN2 SULF1 COPA CORO7-PAM16 PDE3A PXDN SLC25A6 RPL38 RPL35 RAB30 PRKACA
